Paper: PMC12868682
Source: Rummagene, which extracts columns of genes from supplementary tables. Genes are given as human symbols even where the study used another organism, and not in the table's order.

Column: 41467_2025_68264_MOESM1_ESM.pdf-6-Antigen
Genes (15): CD14, NCAM1, IL3RA, CD19, CD38, CCR7, CLEC4C, IL7R, CD27, CXCR3, CEACAM8, CCR6, CD4, CXCR5, CD24

Column: 41467_2025_68264_MOESM1_ESM.pdf-7-Antigen
Genes (13): NT5E, PDCD1, SDC1, FCER2, CD19, FAS, CD38, CR2, CXCR5, CD4, PTPRC, CD24, CD5

Column: 41467_2025_68264_MOESM1_ESM.pdf-8-Antigen
Genes (21): CLEC4C, CCR6, PTPRC, CD14, CR2, CXCR3, CD86, CD19, CD28, CD8A, CD69, CD24, NCAM1, CCR7, CD38, CD4, CXCR5, IL7R, CEACAM8, IL3RA, CD27
